Paper: PMC4346124
Source: Rummagene, which extracts columns of genes from supplementary tables. Genes are given as human symbols even where the study used another organism, and not in the table's order.

Column: 12920_2015_80_MOESM4_ESM.xlsx-demonstration-Gene_symbol; 12920_2015_80_MOESM5_ESM.xlsx-demonstration-Gene_symbol; 12920_2015_80_MOESM1_ESM.docx-5-Gene_symbol; 12920_2015_80_MOESM1_ESM.docx-5-HUGO_gene_nonmenclature_ID
Genes (51): IRS1, YJU2, VPS8, MTFR1, SLC27A3, SLC32A1, TKTL2, HMGN1, SAMD9, DIO2, KCNE1, RXRB, GRHL2, NCOA2, ADGRB1, F12, VPS13B, UBE2W, WWP1, TGS1, IRF2BP1, LDHA, CNN1, F13A1, DSTYK, NIPAL2, GDF5, EEF1A1, PTGER1, CAPNS1, SOX3, SAAL1, THBS2, BBS5, CA1, SEMA5B, PCBP3, CDC40, MLC1, H2AC13, COL11A2, RPL21, FHL3, RAB11A, JPH1, PPP2R3B, SHROOM1, KIAA1143, CDC50A, PTPN18, UEVLD
